Paper: PMC10360283
Gene lists read by software from the paper's tables and supplementary files (Rummagene). Names were converted to human gene symbols, whatever the organism studied; row order is not kept.

Column: 12885_2023_11163_MOESM7_ESM.xlsx-Sheet1-gene
Caption: Supplementary Material 7
Genes (5): YTHDC2 WTAP IGF2BP3 CBLL1 RBM15

Column: 12885_2023_11163_MOESM6_ESM.xlsx-Sheet1-GENE
Caption: Supplementary Material 6
Genes (23): RBM15 VIRMA LRPPRC METTL3 RBM15B ALKBH5 HNRNPC YTHDC1 ZC3H13 METTL14 YTHDF1 RBMX HNRNPA2B1 IGF2BP2 YTHDC2 FTO IGF2BP3 YTHDF3 IGF2BP1 METTL16 YTHDF2 CBLL1 WTAP

Column: 12885_2023_11163_MOESM5_ESM.xlsx-Sheet1-Name
Caption: Supplementary Material 5
Genes (47): AGR2 ALOX12 EDN3 SPRR2B CCL18 CHAF1A MUC16 SYCP2 IFI44L UBD CDA MAL TMPRSS11E CXCL8 INHBA CDKN2A KLK12 DTL DSG1 MMP12 CXCL13 UPK1A RHCG KRT4 MCM5 MLIP SCEL EREG SLURP1 SPP1 NEK2 CWH43 SPINK5 SYNGR3 CRCT1 ALOX12B GINS2 ENDOU FN1 KRT1 CRNN SPRR3 DUSP1 HELLS APOC1 CRISP3 MMP1
